Paper: PMC8541677
Source: Rummagene, which extracts columns of genes from supplementary tables. Genes are given as human symbols even where the study used another organism, and not in the table's order.

Column: ijms-22-11244.nxml--Tissue
Caption: were actin cytoskeleton signaling, RhoGDI signaling, signaling by Rho Family GTPases, and ILK Signaling (**Table 1**)  Log2 fold change values and predictive activity of the differentially expressed genes significantly involved in the actin cytoskeleton signaling pathwaySeptumCYFIP2FGF16ITGA4RAC2Signaling by Rho Family GTPasesCDH12CDH24GNB3RhoGDI SignalingILK SignalingFBLIM1MMP9LXR/RXR ActivationS100A8SERPINF1Cardiac Hypertrophy SignalingCACNA1SFree wall
Genes (12): S100A8, ITGA4, FBLIM1, CYFIP2, CACNA1S, RAC2, SERPINF1, MMP9, FGF16, CDH24, GNB3, CDH12
